Source: Rummagene, which extracts columns of genes from supplementary tables. Genes are given as human symbols even where the study used another organism, and not in the table's order.

Genes (1457): AARS1, ABCA1, ABCD2, ABHD12, ABHD17C, ABHD3, ABL1, ACACA, ACAD11, ACKR2, ACOX3, ACP3, ACSL1, ADAM17, ADAM20, ADAMTS7, ADCY1, ADCY4, ADCY8, ADCYAP1, ADD3, ADGRB1, ADGRG6, ADH5, ADIPOR1, ADM, ADORA1, ADRA1A, ADRA1D, ADRA2A, ADRA2B, ADRB2, ADRB3, ADRM1, AGER, AGGF1, AGMO, AGPAT1, AGPAT2, AGT, AGTR1, AGTR2, AHCYL1, AIF1, AIM2, AK4, AKIRIN1, AKT1, AKT2, ALAD, ALDH1A1, ALDH1A3, ALK, ALOX12, ALS2, AMACR, AMBP, AMFR, ANAPC4, ANAPC5, ANGPT1, ANGPT2, ANKFY1, ANKRD16, ANKRD17, ANKRD6, ANO10, ANXA1, ANXA13, ANXA2, AOC1, APAF1, APBB1, APOA2, APOBEC3D, APOE, AR, ARFGEF3, ARG2, ARHGDIB, ARL2, ARNT, ARPC1A, ARRB1, ARRB2, ASIC1, ASPSCR1, ASZ1, ATF5, ATG12, ATG7, ATM, ATOH8, ATP1A3, ATP1B1, ATP5F1B, ATP6V0A2, ATP6V1F, ATP8A2, ATP8B2, ATXN2L, ATXN3, AVP, AVPR1A, AZIN1, B2M, B3GNT6, B3GNT7, B3GNT9, BAD, BAG4, BAG5, BAG6, BAP1, BAX, BBS4, BBS7, BCL10, BCL2, BCL2L1, BCOR, BCR, BEST2, BFSP2, BID, BLOC1S1, BMAL1, BMI1, BMP3, BMP4, BMP7, BMPR1A, BMPR1B, BPNT2, BPTF, BRAF, BTG1, BTN2A2, BUB1B, C1GALT1, C1QA, C1QTNF1, C5AR1, CACNA1A, CACNA1G, CACNA1H, CACNB2, CACNG5, CACYBP, CAD, CALCA, CALM1, CALM2, CALR, CALY, CAMK2D, CAMSAP2, CAMSAP3, CAPN10, CAPN3, CAPZA3, CARMIL1, CARMIL2, CARNS1, CASK, CASP10, CASP3, CASP9, CATSPER2, CAV3, CAVIN3, CBLC, CBLN2, CBX4, CBX8, CCDC22, CCDC3, CCDC66, CCDC88B, CCL19, CCL2, CCL20, CCL21, CCL23, CCL3, CCL8, CCN1, CCND1, CCNT1, CCR2, CCR5, CCR6, CCT2, CCT5, CCT6A, CCT8, CD109, CD14, CD160, CD226, CD34, CD36, CD38, CD59, CDC14C, CDC37, CDC42EP5, CDC73, CDCA5, CDHR3, CDK13, CDK19, CDK5RAP1, CDK5RAP3, CDKN2D, CDON, CEBPA, CEBPB, CEBPE, CEBPG, CELF3, CEND1, CENPC, CENPF, CETN2, CFTR, CGB3, CHCHD3, CHEK1, CHI3L1, CHKA, CHL1, CHMP3, CHMP4A, CHMP4B, CHMP5, CHMP6, CHMP7, CHP1, CHRD, CHRM4, CHRNA2, CHRNA3, CHRNA7, CHST7, CIC, CIDEA, CIRBP, CLASP1, CLCA4, CLCF1, CLCN5, CLDN1, CLDN14, CLEC12B, CLEC4D, CLEC4G, CLEC7A, CLIC2, CLN3, CLPX, CLSTN3, CLTC, CLU, CMA1, CMTM3, CNGA1, CNKSR3, CNOT1, CNOT10, CNOT12, CNOT8, CNP, CNR1, CNTF, COBL, COL25A1, COL3A1, COL5A1, COLEC11, COMMD1, COMMD9, COMT, CORIN, CORO1C, COX11, COX6B1, CPEB2, CPLX3, CPSF2, CPT1A, CPTP, CR1, CRABP2, CRB1, CREB1, CREM, CRH, CRK, CRKL, CRLF1, CRLF3, CRMP1, CROCC, CRYAA, CSNK1D, CSNK1G1, CSNK2A1, CSNK2B, CST11, CST9, CTCF, CTNNA2, CTNNB1, CTNS, CTSG, CUL3, CUL7, CX3CL1, CX3CR1, CXCL10, CXCL12, CXCL17, CXCL6, CXCR2, CXCR4, CYB5A, CYBA, CYBB, CYBRD1, CYLD, CYP11B2, CYP1B1, CYP26B1, CYP2C9, CYP2R1, CYP46A1, CYP51A1, CYP7B1, DAAM2, DAB1, DACT1, DAG1, DAZL, DBH, DBNL, DCAF1, DCANP1, DCTN3, DCTPP1, DCUN1D3, DDB2, DDR1, DDR2, DDX20, DDX3X, DDX51, DEK, DENND6A, DGAT2, DGKH, DGKQ, DHFR, DHODH, DIAPH1, DISP1, DKK1, DLG1, DLG2, DLG3, DLL1, DLX6, DMAP1, DMPK, DMTN, DNAJA1, DNAJB4, DNAJC13, DNAJC30, DNALI1, DNMT3A, DNMT3L, DOK1, DPEP1, DPM2, DPYD, DRAXIN, DRD2, DRD3, DRD4, DROSHA, DSG2, DSPP, DTL, DTNA, DTX3L, DUOX2, DUSP1, DUSP10, DUSP18, DVL2, DYM, E2F8, ECI2, EDEM2, EFNA1, EFNA5, EFNB1, EFR3B, EGF, EGFR, EGLN2, EGR3, EHD4, EIF2AK2, EIF2AK3, EIF2AK4, EIF3A, EIF4A2, EIF4A3, EIF4G3, ELL3, ELOVL6, EMC10, EME2, EMILIN1, ENDOG, ENG, ENHO, ENPP1, ENSA, EP300, EPGN, EPHB2, EPHB3, EPO, ERCC6, EREG, ERN1, ERN2, ESRP1, ETF1, ETV6, EVL, EXO1, EXOC5, EXOSC10, EXOSC9, EXT2, F11, F11R, F12, F2, F2RL1, FABP1, FABP3, FABP7, FADD, FAM107A, FAM20C, FAM3D, FAP, FASLG, FAT2, FBXL17, FBXO32, FBXO5, FBXO7, FBXW7, FBXW8, FEN1, FER, FES, FFAR2, FFAR3, FFAR4, FGB, FGF10, FGF12, FGF18, FGF2, FGF8, FGF9, FGFR1, FGG, FITM2, FLCN, FLNA, FNIP1, FOS, FOXA2, FOXO1, FOXO3, FOXP3, FPR2, FRAT2, FRMD6, FSHR, FUS, FXN, FXYD7, FYN, FZD5, G6PC3, GADD45G, GAS6, GATA2, GATA3, GATA6, GBA1, GCG, GCH1, GCLM, GDA, GDF10, GDF9, GDI1, GDNF, GFPT1, GGT1, GH1, GHRHR, GHRL, GJB2, GLI3, GLMN, GLP1R, GLTP, GLYATL1, GMFB, GNA12, GNAI2, GNAO1, GNB3, GNGT1, GNL3, GOLGA2, GOPC, GOSR2, GOT2, GPAA1, GPER1, GPI, GPR183, GPR52, GPR55, GPR88, GPX1, GRAMD1B, GRB2, GREM1, GRIA1, GRID2, GRIK2, GRIK5, GRIN1, GRIN2B, GRIN2C, GRXCR1, GSC, GSK3A, GSK3B, GSTT1, GTF2H4, GUCA2B, GUCY1A1, GUCY2D, H1-3, H1-6, H2AX, H2BC1, H2BC12, H3C6, H4C14, H4C2, HACD4, HAMP, HAND1, HAUS1, HAUS3, HCFC1, HCN1, HDAC1, HDGF, HDGFL3, HECW1, HELQ, HES1, HEY2, HGF, HIF1A, HIF1AN, HIKESHI, HK2, HLA-DPA1, HLA-E, HLX, HMGA2, HMGCL, HMGCS2, HMHB1, HMOX1, HNF4A, HNRNPLL, HOMER1, HOXA2, HOXA7, HOXB4, HOXB8, HOXD11, HOXD3, HP, HP1BP3, HPRT1, HPSE, HPX, HRC, HRH1, HS3ST3B1, HSD17B10, HSD17B4, HSD3B1, HSP90AA1, HSPD1, HTR1A, HTR2A, HTRA2, ICAM1, ICOSLG, ID2, IDE, IFNA17, IFNG, IFNK, IFNL1, IFNL3, IFT122, IFT54, IGF1, IGF2, IK, IKBKB, IL10, IL19, IL1B, IL1R1, IL1RAPL1, IL21, IL24, IL2RA, IL36RN, IL4, IL6ST, IMPACT, ING2, INHBB, INPP4A, INPP5D, INS, INSIG1, INSR, IQCF1, IRF1, IRF8, ISG20, ISLR2, ITGA6, ITGAV, ITGB2, ITLN1, ITM2A, ITPKA, ITPR3, JAG1, JUNB, KANK1, KAT5, KCNA1, KCNB1, KCNC2, KCNE2, KCNH1, KCNJ11, KCNK4, KCTD11, KCTD2, KCTD8, KDELR2, KDM4C, KDM4D, KEL, KIF13A, KIF18B, KIF26A, KIF5A, KIF5B, KIF5C, KIT, KITLG, KL, KLF1, KLF4, KLF5, KLHL10, KLRK1, KMT2D, KPNA2, KPNA4, KRT86, LAMA1, LARGE1, LARP1, LAT, LCA5, LCK, LCMT1, LDB2, LDHAL6A, LEF1, LEMD3, LGALS3, LHX1, LILRA1, LILRB1, LILRB4, LIMS1, LIPA, LIPE, LIPM, LMAN1, LMOD3, LOX, LOXHD1, LRP1, LRP11, LRP4, LRP5, LRP8, LRRC14, LRRC32, LRRK2, LSM6, LTA, LTF, LYPD1, LZTFL1, MACF1, MAD2L1, MAFF, MAGI2, MALSU1, MAN1B1, MAP2K5, MAP3K1, MAP3K12, MAP3K5, MAP3K8, MAP4K5, MAP6D1, MAPK1, MAPK14, MAPK8, MAPK8IP3, MAPK9, MAS1, MAZ, MBP, MC1R, MC2R, MCAT, MCM9, MCOLN2, MEA1, MECP2, MECR, MED28, MEF2C, MEF2D, MEGF11, MEN1, MERTK, MESP1, MET, METAP1, METAP2, METRN, MFAP2, MFN2, MGRN1, MGST2, MGST3, MICAL1, MICALL2, MID2, MIXL1, MKKS, MLH1, MNX1, MORF4L2, MOS, MPO, MRC1, MRE11, MRGPRX2, MRPL18, MRPL34, MRPL50, MRPS25, MSH2, MSTO1, MSX2, MT-ATP8, MT3, MTA1, MTA2, MTHFD1L, MTHFR, MTIF3, MTM1, MTOR, MUC1, MUC20, MUS81, MVD, MXRA8, MYBBP1A, MYC, MYCBP2, MYH10, MYO1B, MYO1E, MYOC, MYOD1, MYSM1, NABP1, NABP2, NANOGP8, NANOS1, NANOS3, NAPA, NASP, NAV3, NCKAP1, NCOA2, NDEL1, NDN, NDUFAF7, NDUFB3, NDUFC1, NDUFS7, NDUFV2, NEB, NECAB2, NECTIN2, NEDD4L, NF1, NF2, NFATC2, NFE2L2, NFKB1, NFKBIA, NFKBIZ, NIBAN1, NIBAN2, NKX2-1, NKX2-5, NLGN1, NLRC4, NLRP6, NME1, NMT1, NMUR2, NOD2, NOG, NOP2, NOP53, NOS1, NOS3, NOTCH1, NOTCH2, NOX1, NOX4, NPAS4, NPC1, NPHP3, NPHS1, NPRL3, NPTX1, NPY5R, NR1D2, NR1H4, NR2F2, NRK, NRP1, NRP2, NSFL1C, NTSR1, NUDT16L1, NUDT17, NUP133, NUP153, NUP160, NUP205, NUP62, NUPR1, OAS3, OAZ3, OBSL1, OGG1, OPHN1, OPRD1, OR13C5, OR13C8, OR13F1, OR2B11, OSBPL1A, OSBPL8, OSR1, OTOP1, OTX2, OXTR, P2RX4, P2RX7, P2RY1, P2RY4, PACSIN2, PADI2, PAF1, PAK1, PAK3, PAM, PANK2, PARK7, PARN, PAX6, PAX7, PBX1, PCK1, PDCD10, PDCD4, PDE2A, PDE4B, PDE4D, PDE5A, PDE6C, PDE7B, PDGFB, PDGFD, PDIA2, PDIA3, PDK1, PDK3, PDPN, PDX1, PEA15, PEAK1, PEBP1, PECAM1, PELI1, PENK, PEX13, PEX16, PF4, PFKFB1, PGLYRP2, PGM2, PGM2L1, PHPT1, PIGV, PIH1D1, PIK3CG, PIK3R6, PIM1, PIM3, PIN1, PINK1, PIP5K1C, PKD1, PLA2G10, PLA2G2D, PLA2G2F, PLA2G6, PLB1, PLCD4, PLCG2, PLCH1, PLEKHA4, PLK2, PLK5, PLSCR3, PLXNA3, PLXNA4, PLXNB3, PML, PNKP, PNP, POFUT2, POGZ, POLB, POLDIP2, POLE, POLR2B, POLR2E, POLR2I, POLR3F, POLR3G, POLRMT, POMC, POSTN, POU4F2, PPARA, PPARGC1A, PPID, PPIL2, PPP1R11, PPP1R13L, PPP1R35, PPP1R3E, PPP1R3G, PPP2CA, PPP2R5B, PPP3CC, PPP3R1, PPP6R1, PRAME, PRDX1, PRDX3, PRELID2, PRKAA1, PRKAB2, PRKACA, PRKAG3, PRKCA, PRKCD, PRKCE, PRKCZ, PRKD1, PRKD2, PRKDC, PRKG1, PRMT1, PRMT7, PROCA1, PROX1, PRR7, PRRX1, PRXL2B, PSAP, PSAPL1, PSEN1, PSMA5, PSMB11, PSMB4, PSMB5, PSMC2, PSMD10, PSMD12, PSMD8, PSME1, PTAFR, PTBP1, PTBP2, PTEN, PTGER4, PTGR2, PTGS2, PTH1R, PTK2B, PTPA, PTPN14, PTPN2, PTPN3, PTPN6, PTPRC, PTPRM, PTPRN, PTPRO, PTPRS, PYCARD, PYCR1, PYDC2, QTRT2, RAB10, RAB11FIP5, RAB15, RAB33A, RAB39B, RAB3B, RAB6C, RAB7A, RAB8B, RAC1, RACGAP1, RACK1, RAD23A, RAD51, RAD54B, RAD9B, RAG2, RALA, RANBP2, RANGRF, RAP1A, RAPGEF1, RAPGEF2, RARG, RARRES2, RASGRP4, RBFOX2, RBM4, RBM47, RC3H1, RC3H2, RDH10, RELA, RERE, REST, RFC2, RFPL1, RFX2, RFX6, RGCC, RGN, RGS2, RHOA, RHOB, RHOD, RHOG, RICTOR, RIF1, RIOX1, RIPK4, RIPPLY1, RLF, RMND1, RNASE10, RNF103, RNF135, RNF168, RNF20, RNF212, RNF216, ROR1, ROR2, RP1L1, RPL10A, RPL27, RPL39, RPLP1, RPLP2, RPS11, RPS3, RPS6KA5, RSL1D1, RSPO2, RTN4R, RUFY3, RYBP, RYR1, RYR2, S1PR3, SALL1, SALL4, SAMM50, SAR1B, SCARA5, SCARB1, SCD, SCN10A, SCN1B, SCN3B, SCN9A, SCP2, SCPEP1, SDC1, SDCBP, SDHAF4, SDK1, SEC24A, SELENOS, SELENOT, SENP1, SERINC5, SERP2, SERPINA12, SERPINC1, SETD2, SETD5, SETX, SF1, SF3B2, SFPQ, SFRP1, SGSM1, SH3GL1, SH3GL2, SH3GLB1, SH3PXD2A, SHC3, SHFL, SHH, SHOX2, SIGLEC15, SIN3A, SIRT1, SIRT2, SKIL, SLAMF6, SLAMF8, SLC12A2, SLC12A5, SLC16A11, SLC1A4, SLC22A1, SLC22A7, SLC25A12, SLC25A22, SLC25A27, SLC25A38, SLC25A41, SLC2A2, SLC30A7, SLC38A8, SLC39A4, SLC45A1, SLC51B, SLC6A4, SLC8A3, SLPI, SLX1B, SMAD3, SMAD4, SMAD7, SMARCB1, SMARCD3, SMCHD1, SMCR8, SMG5, SMPD3, SNAI1, SNAI2, SNAP25, SNAPIN, SNCA, SOD1, SORT1, SOX1, SOX10, SOX11, SOX4, SOX9, SP1, SP3, SPACA3, SPAG5, SPAG9, SPC25, SPEF1, SPHK1, SPIDR, SPINK13, SPOCK3, SPP1, SPTBN5, SRC, SREBF1, SREBF2, SRGAP2C, SRSF2, SRSF4, ST6GALNAC6, STAT1, STAT3, STAT5A, STAT6, STBD1, STEAP3, STIM2, STING1, STK24, STMN4, STN1, STOM, STRA6, STRAP, STX11, STX1A, STX5, SUCLG2, SUFU, SULF1, SULF2, SULT1C4, SULT4A1, SUMO1, SUN2, SUN5, SUPT20H, SUPT6H, SYK, SYNE1, SYNJ1, SYNPO2, SYT2, SYT9, SYVN1, TAB1, TAF1C, TAF9, TAL1, TANC1, TAOK3, TAPBP, TBC1D21, TBC1D25, TBXT, TCF12, TCP1, TCTA, TDO2, TEAD2, TEK, TESK1, TEX15, TFAP2B, TFCP2L1, TFRC, TG, TGFB1, TGFB3, TGFBR1, TGFBR2, TGFBR3, THBD, THBS1, THBS4, THUMPD2, TIAM1, TIRAP, TLE5, TLR3, TMBIM1, TMED2, TMED6, TMEM14C, TMEM37, TMEM65, TMEM79, TMF1, TMIGD2, TMOD3, TNF, TNFRSF1A, TNFSF4, TNMD, TOMM40, TOP2A, TOP2B, TPCN2, TPPP2, TRAF3, TRAK1, TRAPPC2, TREM2, TREX1, TRIM24, TRIM33, TRIM63, TRIM9, TRIOBP, TRPM1, TRPM4, TRPV4, TSC1, TSLIG1, TTBK2, TTC7B, TTL, TTLL1, TUBB4A, TUBB8, TUT7, TWF1, TWIST1, TXNDC2, TXNIP, TYROBP, TYSND1, U2AF1, UACA, UBB, UBD, UBE4A, UBE4B, UBIAD1, UBL4B, UBQLN1, UBQLN2, UBQLN4, UBR2, UBR5, UBXN4, UCHL5, UCKL1, UCN, UCP1, UFM1, UNC13A, USH1G, UVRAG, UXT, VAMP7, VANGL2, VASN, VAV3, VCPIP1, VCPKMT, VEGFA, VHL, VNN1, VPS33A, VPS37D, VSIG4, VSX1, VWA2, WDR1, WDR35, WDR36, WDR6, WHAMM, WIF1, WIPF2, WNK4, WNT3, WNT5A, WNT6, WT1, WWP2, XBP1, XRCC6, YAP1, YWHAH, YWHAZ, ZBTB7A, ZBTB7B, ZDHHC14, ZFP36, ZFPM1, ZFPM2, ZFYVE19, ZMYND11, ZNF385A, ZNF830, ZNFX1, ZNHIT3, ZSCAN4, ZW10
Column: bt-30-1-98-supple2.xlsx-GO_BP-Unnamed_71

Genes (1399): AASDH, ABAT, ABCA13, ABCC8, ABCD1, ABHD17C, ABL1, ACACB, ACE, ACMSD, ACOD1, ACOT1, ACSL1, ACSL3, ADAD1, ADAM17, ADAMTS16, ADAMTS7, ADARB1, ADCY8, ADCY9, ADCYAP1, ADH6, ADIPOR2, ADNP, ADORA2A, ADORA2B, ADRA1B, ADRA2A, ADRA2B, ADRA2C, AFP, AGER, AGK, AGPAT2, AGRN, AGTR1, AGTR2, AHSA1, AHSG, AKAP13, AKAP8L, AKR1B1, AKR1C1, AKR1C3, AKT1, ALAD, ALDH1A2, ALDH1A3, ALDH5A1, ALG14, ALKBH1, ALOX12, ALOX15, AMBRA1, AMHR2, AMPD3, ANAPC15, ANAPC2, ANGPT1, ANGPT2, ANK1, ANKRD11, ANKRD13B, ANKRD17, ANKRD28, ANO1, ANO6, ANP32B, ANXA2, AP3M1, AP3S1, APBB2, APLF, APOA1, APOA4, APOA5, APOBEC1, APOBEC3G, APOD, APP, AQP1, AQP9, AR, ARAP2, ARF1, ARHGEF2, ARHGEF28, ARK2C, ARL6IP5, ARPIN, ARRB1, ARRB2, ARV1, ASH2L, ASIC2, ASIC3, ASNS, ASRGL1, ATAD5, ATG16L1, ATG5, ATM, ATOH1, ATP10D, ATP1A2, ATP1A4, ATP5IF1, ATP6V0A4, ATP6V0D2, ATP7A, ATR, ATRAID, ATXN1L, AURKB, AVIL, AVPR1B, AZU1, B4GALT5, BABAM2, BACE1, BAG3, BAG5, BAK1, BARD1, BATF, BAX, BBS1, BBS4, BCAS3, BCL2, BCL2L12, BCL6, BDKRB1, BDNF, BLM, BMP2, BMP4, BMP6, BNIP1, BRCC3, BRD4, BST1, BUB3, C15orf62, C1QTNF2, C5, CA9, CACNA1B, CACNA1G, CACNA1H, CACNA2D4, CACNG4, CACNG8, CADM1, CALM1, CALM2, CALM3, CALR, CALR3, CAMK1D, CAND1, CAPG, CAPN3, CAPRIN1, CAPRIN2, CARD10, CARD18, CASP3, CASQ1, CASR, CATSPER3, CATSPERZ, CAV1, CAV3, CBFA2T3, CBX5, CCAR2, CCBE1, CCDC125, CCL21, CCL24, CCL3, CCL3L1, CCL3L3, CCL5, CCM2L, CCN1, CCN2, CCNA2, CCNT2, CCP110, CCR1, CCR2, CCR7, CCS, CD160, CD180, CD200R1, CD300A, CD40, CD6, CD74, CDC14C, CDC23, CDC26, CDC42EP3, CDC42EP5, CDCA5, CDHR5, CDK12, CDK5R1, CDT1, CDY2B, CEACAM5, CEBPA, CEBPB, CEBPD, CEMIP, CENPE, CEP126, CEP131, CEP20, CEP97, CERS1, CFAP53, CFDP1, CFH, CFL1, CHEK2, CHFR, CHIA, CHIT1, CHMP3, CHMP4A, CHMP5, CHORDC1, CHP1, CHRM5, CHRNA3, CHRNA4, CHRNB1, CISH, CIT, CKAP5, CKS1B, CLASP2, CLCC1, CLCN6, CLEC12B, CLEC16A, CLEC4G, CLOCK, CLPS, CLU, CMA1, CMKLR1, CNGA2, CNGB1, CNIH3, CNOT6, CNP, CNPY3, CNPY4, CNR1, CNTF, CNTN1, COA6, COL4A1, COL6A3, COL8A1, COMMD1, COPA, COPS2, CORO1A, CORO1C, COX10, COX7B, CPEB2, CPLANE1, CPLX1, CPNE7, CPNE9, CPS1, CPSF2, CREB1, CRHBP, CRHR1, CRKL, CRTC1, CRY2, CRYAB, CSF1R, CSGALNACT2, CSNK1A1L, CSNK1E, CSNK2A2, CSNK2B, CTDSPL2, CTNNA3, CTNND2, CTNS, CTSC, CTSG, CTSH, CTSK, CUBN, CX3CR1, CXCL10, CXCL11, CXCL12, CXCL13, CXCL9, CXXC1, CYBB, CYC1, CYFIP1, CYLD, CYP2C18, CYP39A1, CYP4F2, CYP4V2, CYP7A1, CYSLTR1, DAB2, DAB2IP, DACT1, DAD1, DAG1, DAGLA, DAO, DAP, DAPK2, DAPK3, DAXX, DAZAP1, DCC, DCTN2, DCUN1D3, DDIT3, DDIT4, DDX1, DDX20, DDX39B, DDX42, DEFB103B, DEFB104A, DEFB118, DENND1B, DERL2, DGKQ, DHFR, DHX9, DISP3, DKK1, DKKL1, DLD, DLG1, DLG3, DMD, DMRT3, DNAAF4, DNAJC24, DNM2, DNMT3B, DOC2B, DOCK1, DPY19L1, DPY30, DPYS, DPYSL2, DRD4, DRD5, DSP, DTX1, DUOX2, DUSP1, DUSP16, DUSP19, DUSP22, DVL1, DVL2, DVL3, DYNC1LI1, E2F1, ECI2, EDAR, EDC3, EDEM1, EDN1, EFNB2, EGF, EGFR, EGR1, EHD1, EIF2AK2, EIF2AK4, EIF4B, EIF5AL1, EIF6, ELANE, EMB, EME1, ENG, ENPP4, EPAS1, EPB41, EPC1, EPHA5, EPHA7, EPHB2, EPHX1, ERCC2, ERCC4, ERCC6, ERP29, ERRFI1, ETFA, EVI5L, EXD2, EXOSC4, EZH2, F12, F2R, FA2H, FABP2, FABP4, FAF2, FAM111A, FAM89B, FANCA, FBLL1, FBN1, FBXL20, FBXO22, FBXO32, FBXO43, FCER1G, FCGR2B, FEN1, FERMT1, FFAR2, FGA, FGD4, FGF10, FGF13, FGF14, FGF2, FGF23, FGF9, FGFR1, FGFR4, FGG, FGR, FKBP1A, FLNA, FLNB, FLT1, FMR1, FOLR1, FOS, FOXA2, FOXA3, FOXC1, FOXC2, FOXG1, FOXM1, FOXN1, FOXO3, FOXP3, FOXRED1, FPR2, FUT8, FXYD6, FYN, FZD3, FZD5, G0S2, GABARAPL1, GABRQ, GAD1, GALP, GAMT, GAPDH, GAS1, GAS2L1, GAS6, GATA2, GATA3, GATA4, GCK, GDF10, GDF3, GDNF, GFAP, GFPT2, GGNBP2, GH2, GHRL, GHSR, GIPC1, GLI2, GLUD1, GLYATL2, GMEB1, GNA11, GNAS, GOLPH3, GPAM, GPAT2, GPAT4, GPC3, GPIHBP1, GPLD1, GPR171, GPR183, GPR37, GPR4, GRAMD1A, GRAMD1B, GREM1, GRIK1, GRIN1, GRIN2A, GRIN2C, GRIN2D, GRK4, GRM5, GSAP, GSK3A, GSK3B, GSN, GSTP1, GSTZ1, GSX1, GTF2I, GTPBP2, GUCY1A1, GZF1, H1-4, H1-7, H2AB2, H3C11, H4C5, HAMP, HAND1, HAND2, HAO2, HAS2, HAUS7, HAVCR2, HAX1, HBB, HBEGF, HCRTR1, HDAC1, HDAC2, HECW2, HEG1, HES1, HEXB, HEY1, HEYL, HFE, HIBCH, HIC1, HIP1, HIPK2, HJV, HK3, HLA-DPB1, HLA-F, HMBOX1, HMGA2, HMGB2, HMGCR, HNF1B, HNF4A, HNRNPD, HNRNPU, HORMAD1, HOXA3, HOXA9, HOXB9, HOXC10, HOXD13, HOXD3, HPCA, HPX, HRH3, HS3ST3A1, HSBP1L1, HSD17B4, HSD3B2, HSPA5, HSPB1, HSPD1, HSPE1, HTR1B, HTR2B, HTRA1, HTT, HUS1, HVCN1, HYOU1, IBA57, ICAM1, ICE1, IDE, IDH2, IDNK, IFNA2, IFNA21, IFNG, IFNL1, IFT80, IGF1, IGF1R, IGFBP5, IL10, IL1A, IL1B, IL1RN, IL2, IL21, IL23A, IL24, IL27, IL27RA, IL36B, IL36RN, IL4, IL4R, IL6, IL7R, ING2, INPP5D, INPP5F, INPP5K, INS, INSR, INTS3, IQCB1, IQGAP2, IQGAP3, IRAK1, IRAK3, IRF1, IRF7, IRGM, IRS1, IRS2, ISG15, ISL1, ITCH, ITGA1, ITGA3, ITGA4, ITGB1, ITGB4, ITK, IWS1, JAG1, JDP2, JMJD8, JPH3, JUN, JUND, KAT2A, KAT5, KCNA2, KCNIP2, KCNJ11, KDELR3, KDF1, KDM1A, KDM5A, KDM6A, KDR, KHK, KIF2A, KIF5C, KIFAP3, KITLG, KLF13, KLF4, KLF6, KLHDC10, KLHDC8B, KLHL24, KLHL3, KPNA3, KPNA5, KRT27, KRT39, KRT78, L3MBTL1, LAG3, LCMT1, LCN2, LCP1, LCP2, LDLR, LEF1, LGALS9, LIAS, LILRA2, LIMCH1, LMNA, LMOD2, LMX1A, LOC102724971, LONP2, LPL, LRG1, LRP1, LRP4, LRP6, LRRC8E, LRRK1, LRRK2, LSM14B, LTF, LYN, MAGEF1, MAL, MALT1, MAP1A, MAP1LC3B, MAP2, MAP2K5, MAP2K6, MAP3K14, MAP3K6, MAP3K7, MAP4K1, MAPDA, MAPK1, MAPK11, MAPK14, MAPK3, MAPK7, MARK2, MAU2, MBD3, MC4R, MCFD2, MCOLN3, MDFI, MDM2, ME3, MECOM, MECP2, MEF2C, MEGF10, MEN1, MEOX2, MESP1, METTL21C, METTL8, MGARP, MGAT3, MGMT, MGP, MGST3, MICU1, MIF, MMP14, MMP8, MMS22L, MNDA, MOCS3, MPO, MRAP, MRAP2, MRE11, MRPL14, MRPL32, MRPL53, MRPS21, MSH2, MSR1, MSTN, MT-CO1, MT3, MTA2, MTCL2, MTG2, MTMR9, MTOR, MUC1, MVK, MYC, MYCL, MYD88, MYLIP, MYO18B, MYO5A, MYOC, MYOCD, MYOD1, MYOG, MZB1, NANOS3, NAPB, NCAM1, NCAPD3, NCKAP1L, NCKAP5L, NDST2, NDUFB4, NDUFC2, NDUFV3, NEDD1, NEDD9, NEK2, NEUROD4, NF1, NF2, NFE2L2, NFU1, NGEF, NGF, NIPBL, NKX2-2, NKX2-5, NKX3-1, NKX6-2, NLE1, NLGN1, NLGN2, NLRP12, NLRP3, NLRP7, NME1, NOC2L, NOD1, NOG, NOP53, NOS1, NOS1AP, NOS2, NOS3, NOTUM, NOX1, NPC1L1, NPHP4, NPM1, NPPA, NPS, NPTX2, NPY2R, NQO1, NR1H4, NR4A3, NR5A2, NRP1, NRP2, NSD3, NSMCE3, NTN1, NTRK2, NUB1, NUBP1, NUDT11, NUDT3, NUP155, NUP160, NUP188, NUP37, NUP42, NUP62, NUP85, NUPR1, NXT1, OAZ1, OBSL1, OCRL, OMD, ONECUT1, OPRK1, OR10T2, OR13C3, OR13C8, OR1L8, ORMDL1, OSBP, OSBPL6, OSTM1, OTOG, OTOP1, OTUD7A, P2RX5, P2RY2, P2RY4, P2RY6, P4HA3, P4HB, PACSIN1, PAFAH1B1, PAFAH1B2, PALS1, PAM16, PARD3, PARK7, PARVA, PATL1, PAX2, PAX8, PAX9, PCBP4, PCK2, PCSK9, PDCD10, PDE10A, PDE4A, PDE4D, PDE6A, PDGFRA, PDK2, PDK4, PDPK1, PDXP, PEAK1, PEX13, PFKFB2, PGAM4, PGLYRP2, PGLYRP3, PGP, PHLDA2, PHLPP1, PHOSPHO1, PHPT1, PHYH, PIAS1, PIBF1, PICK1, PID1, PIF1, PIGU, PIK3C2A, PIK3R1, PIN1, PINK1, PIP5KL1, PIWIL1, PJA2, PKD1, PKD2, PKIG, PKP4, PLA2G10, PLA2G2D, PLA2G6, PLAA, PLCE1, PLCG2, PLEKHA1, PLEKHH2, PLXNB2, PMAIP1, PNP, POC1A, POGLUT1, POLD1, POLE2, POLR1A, POLR2C, POLR2D, POLR2F, POLR2J, POLR3C, POLR3G, POPDC1, POSTN, POU3F4, POU4F1, POU5F1, PPARA, PPARG, PPARGC1A, PPP1R14D, PPP1R15B, PPP1R36, PPP1R3E, PPP2R1A, PPP2R5A, PPP3R1, PPP4R2, PPY, PRDM1, PRDM16, PRDX6, PRICKLE2, PRKCA, PRKCE, PRKCH, PRKCI, PRKN, PRLH, PRND, PRODH2, PROM2, PROP1, PROX1, PRR5, PSEN1, PSIP1, PSMA1, PSMA6, PSMB5, PSMB6, PSMB8, PSMC3, PSMD11, PSMD13, PSMD9, PSME2, PSRC1, PTCD3, PTEN, PTGER4, PTGFR, PTH, PTK2B, PTN, PTPN11, PTPN13, PTPN22, PTPRN2, PTPRS, PTX3, PUM1, PUS7, PYCARD, PYGO2, RAB1B, RAB26, RAB28, RAB5A, RAB8B, RAC1, RAC2, RAD23B, RAET1G, RAET1L, RAP1B, RAP2A, RARA, RASA1, RASA3, RBFOX1, RBFOX2, RBM15B, RBM38, RBP1, RBP4, RBPJ, RC3H1, RCC2, RDH10, RELA, REM2, REN, RESF1, REST, RETREG3, REXO2, RFC3, RFLNB, RGL2, RGN, RGS14, RGS2, RGS4, RHBDD1, RHOA, RHOV, RIMBP3B, RINT1, RIOK2, RIPOR2, RNASE9, RND2, RNF113B, RNF121, RNF125, RNF152, RNF217, ROR2, RPGRIP1L, RPL10L, RPL30, RPL41, RPS12, RPS2, RPS21, RPTOR, RRAGA, RRM2B, RRS1, RSF1, RTN4RL1, RUBCN, RUNX2, RUVBL2, RYR2, SALL4, SAMD4A, SCARF1, SCN2B, SCRIB, SCUBE1, SDC2, SEC14L1, SEC14L2, SEC16B, SEC24A, SEC24C, SEC24D, SEC31A, SELENOM, SELENOS, SELP, SEMA3C, SEMA3D, SEMA3G, SEMA6A, SERPINA1, SERPINB13, SERPINB4, SERPINE2, SERPINF2, SESN1, SEZ6, SFN, SFRP2, SFXN4, SH3BP1, SH3GLB1, SH3PXD2B, SH3TC2, SHANK1, SHB, SHH, SHOX2, SHTN1, SIDT2, SIGMAR1, SIRPA, SIRT1, SIRT2, SIX1, SKI, SKIC8, SKP1, SLBP, SLC11A1, SLC12A3, SLC15A4, SLC17A3, SLC17A7, SLC19A3, SLC22A3, SLC24A2, SLC25A12, SLC25A42, SLC26A5, SLC27A1, SLC2A5, SLC31A1, SLC33A2, SLC34A1, SLC35F6, SLC38A4, SLC39A9, SLC45A2, SLC4A1, SLC52A1, SLC6A15, SLC8A1, SLC9B2, SLF2, SLIT3, SMAD3, SMAD4, SMAD7, SMC5, SMG5, SMG6, SMPD3, SMR3B, SNAI2, SNAP25, SNAPIN, SNCA, SNF8, SNRNP27, SNX18, SNX4, SORL1, SOX10, SOX18, SOX2, SOX8, SOX9, SP1, SPAG16, SPARC, SPG11, SPHK1, SPINK5, SPINT1, SPINT2, SPIRE1, SPIRE2, SPPL3, SPTBN4, SPTLC1, SQLE, SQSTM1, SRCIN1, SREBF2, SRI, SRPK1, SRSF3, SRSF5, SRSF9, SSC5D, SSH1, SSTR4, ST8SIA6, STAC2, STAT1, STAT5B, STAT6, STATH, STMN1, STMN3, STOM, STOML2, STOX1, STRAP, STX19, STX1B, STX5, STXBP1, SUCLG1, SUFU, SUMO1, SUN2, SUPT20H, SYT15, SYT2, TAB1, TAB2, TAB3, TAC1, TACSTD2, TADA1, TADA2B, TAF1B, TAOK3, TAS1R2, TAS2R13, TBR1, TBX20, TBX5, TBX6, TCF3, TCFL5, TCP10L, TDRD7, TEKT5, TENT2, TERF2IP, TEX12, TEX14, TFE3, TFRC, TGFA, TGFB1, TGFB2, TGFB3, TGFBR2, TGFBR3, THBS1, THOC1, THPO, TIA1, TIAM1, TICAM1, TIGIT, TLR2, TLR4, TLR6, TLR9, TMBIM1, TMEM119, TMEM178A, TMEM87B, TMIE, TMOD2, TMSB4Y, TMUB2, TNF, TNFAIP3, TNIK, TNKS2, TNNC1, TNP1, TNPO1, TOMM20L, TOR1A, TP53, TP73, TPCN1, TPR, TRADD, TRAK2, TRARG1, TRIAP1, TRIM31, TRIP11, TRIT1, TRMT1L, TRPM1, TRPM5, TRPV4, TSC1, TSPO, TSR3, TTK, TUB, TUBA3E, TUBB4B, TULP3, TUSC2, TWF2, TXK, UBC, UBE2G2, UCHL1, UCP1, UCP2, UIMC1, UNC45B, UNC5D, UPB1, UQCRB, UQCRHL, UQCRQ, URB1, USH1G, USP19, USP20, USP30, VANGL2, VPS37D, VPS4A, VPS52, VPS54, VSTM2L, VWCE, WASF3, WASHC2C, WBP2, WDPCP, WDR35, WDR36, WDR5, WNK3, WNT2B, WNT3A, WNT5A, WNT7A, WNT8A, WWP1, XAB2, XRCC6, YBX2, ZAP70, ZBTB1, ZC3H12A, ZC3H13, ZCCHC3, ZDHHC11, ZEB2, ZFPM1, ZIC3, ZNF148, ZNF205, ZNF274, ZNF277, ZNF385A, ZNF675, ZNF703, ZW10
Column: bt-30-1-98-supple2.xlsx-GO_BP-Unnamed_72

Paper: PMC8724844 (part 39 of 138)
